Source: Rummagene, which extracts columns of genes from supplementary tables. Genes are given as human symbols even where the study used another organism, and not in the table's order.

Genes (11): ITGAV ALCAM CD276 ICAM1 L1CAM PVR ITGB2 ITGB1 ICOSLG ITGA6 CD58
Column: v1.xml-Table_1-CD_Name

Genes (12): ALCAM CD276 ICOSLG ITGB2 ITGA6 ITGB1 CD58 PVR SELL ICAM1 L1CAM ITGAV
Column: v1.xml-Table_1-Gene_Symbol

Paper: PMC5678942
